Paper: PMC4409712
Source: Rummagene, which extracts columns of genes from supplementary tables. Genes are given as human symbols even where the study used another organism, and not in the table's order.

Column: 12885_2015_1295_MOESM3_ESM.doc-0-Gene_Symbol
Genes (15): MT-ND3 ACTB IL34 RPL41 TRIM26 PCBD2 DTX2 MT-ND6 NR4A2 IDO1 SHROOM1 MT-ND2 HIPK2 CYB5R3 PTMA

Column: 12885_2015_1295_MOESM2_ESM.doc-0-Gene_Symbol
Genes (29): LAMB3 HSPA1A KRT19 KRT18 GAPDH SPINT2 RAB25 HID1 SERINC2 KRT8 ALDOA FAU MT1E KRT6A H1-4 ECH1 PLXNB2 HSPA1B EGFR KRT7 DHCR24 TACC3 SLC25A39 LGALS3BP TNS4 ACTN1 ENO1 ITGA3 H3C2
